Paper: PMC8128498
Gene lists read by software from the paper's tables and supplementary files (Rummagene). Names were converted to human gene symbols, whatever the organism studied; row order is not kept.

Column: ott-14-3133.nxml--Hubs
Caption: pairs of differentially methylated sites-DEGs (19 positive correlation and 38 negative correlation) were obtained (**Table 5**)  Correlation Analysis Between Differential Methylated Sites and DEGsB4GALNT1DLX1FBP2GPTGPT2HOXD10HOXD9HYAL1IGFBP2IQGAP2KALRNKCNQ1LRRC2MAPK12ME3MECOMMFSD7MKRN3NXPH4PHYHD1POU6F2PRDM16PTPRN2RORCRPH3ALSAMD13SELENBP1TMEM220VAX1VSIG2
Genes (10): ATP4A ATP4B B3GAT1 CCKAR CCKBR ESRRB ESRRG KCNE2 SIGLEC11 SLC60A1

Column: ott-14-3133.nxml--Gene
Genes (30): B4GALNT1 DLX1 FBP2 GPT GPT2 HOXD10 HOXD9 HYAL1 IGFBP2 IQGAP2 KALRN KCNQ1 LRRC2 MAPK12 ME3 MECOM MKRN3 NXPH4 PHYHD1 POU6F2 PRDM16 PTPRN2 RORC RPH3AL SAMD13 SELENBP1 SLC49A3 TMEM220 VAX1 VSIG2
